Paper: PMC6303261
Gene lists read by software from the paper's tables and supplementary files (Rummagene). Names were converted to human gene symbols, whatever the organism studied; row order is not kept.

Column: 41431_2018_229_MOESM3_ESM.docx-0-Gene
Caption: (unpublished data). The full list of genes with relevant references is available in Table **S1**  Table S1
Genes (45): ANK2 ARSG ATOH1 CDH13 CEACAM16 CEP104 CLRN1 CSMD1 DCLK1 ELMOD1 EPS8 EVI5 FABP3 FN1 FOXO3 GABRG3 GRM8 HMGA2 IGF1 INSM1 ITFG2 KCNQ1 LDAH NHERF1 PCDH20 PTPRCAP PTPRD RIMBP2 RYR3 SEPTIN7 SIK3 SLC16A6 SLC25A21 SLC28A3 SLC44A2 SMARCA4 SPATC1L STRN THBS2 TRPA1 TRPM4 WARS2 WBP2 WDR1 XIRP2
